Paper: PMC7698607
Gene lists read by software from the paper's tables and supplementary files (Rummagene). Names were converted to human gene symbols, whatever the organism studied; row order is not kept.

Column: microorganisms-08-01811.nxml--Transcripts
Caption: of Nucleic Acids; and Cellular components/functions: Membrane structure, Cytoskeleton, and Metabolism (Lipids, Carbohydrates, Proteins) (**Table 1**)  Significantly up-expressed and down-expressed human genes in Obese (OB) vs Lean (CO) and their putative role (based on KEGG and GOTERM databases)BCL2TNFRSF13BCSF1RACP5IGLL5ANXA1ERBB3NGEFP4HBPRMT5TSEN34EIF3CLELF2WBP2ZNF195SRRTPDE4AANXA2IQGAP1WDR1BANF1CDR1FAM192APARD3PLEKHB1RGMACLASP1CD82DAG1ILDR1LMNACASC4MMEPPT1MGEA5RAP1GDS1PGA3CALM2PIK3C2BADH1B
Genes (39): NGEF SRRT PGA3 WDR1 ERBB3 ILDR1 PSME3IP1 IGLL5 ZNF195 PDE4A PLEKHB1 PRMT5 PIK3C2B MME CLASP1 PPT1 CALM2 ANXA1 TSEN34 RGMA P4HB CD82 ELF2 OGA EIF3CL LMNA BANF1 ACP5 RAP1GDS1 ADH1B BCL2 CSF1R IQGAP1 TNFRSF13B ANXA2 WBP2 GOLM2 DAG1 PARD3
